Source: Rummagene, which extracts columns of genes from supplementary tables. Genes are given as human symbols even where the study used another organism, and not in the table's order.

Genes (457): KCNE4, RORA, C6orf15, RNASET2, SLC46A3, TLR4, IL4, KCNQ1, PRICKLE2, CSF3, CSMD1, MMP9, BACH2, HP, TNFSF11, IL1R2, NCF2, FGF5, DGKH, AOC3, PRH1, HNF4A, LMO4, IL12RB1, DISC1, DCN, MALT1, MUC16, TF, DEFB4B, IL13RA2, NT5C1A, SCN3A, MMP1, CTSH, ATE1, MMRN1, KNTC1, TTR, CUBN, PRKAG2, IL1B, CDC42EP3, MACO1, NOTCH4, ACE, STAT1, SELP, INSRR, CHI3L1, CST5, PPP1R3B, DCAF12, PTGS1, MYC, CHRNA3, CYP1A2, TOMM40, VCX3B, IL34, FCER1A, LIPC, FAM91A1, TNF, SHC1, MUC1, OMP, THADA, RAP1GDS1, ZPBP, TCL1A, TNFRSF1A, MYSM1, RNF212, ADGRB3, SAA1, MMP13, TOB1, TRIM2, PON1, CETP, JMJD1C, BAK1, REG1A, TNNI3K, NTM, NAA50, PLA2R1, IKBKG, PTPRD, LRMDA, NGF, HHIPL1, NTRK1, WDR12, TP53INP1, ARG1, THSD4, TP63, SCN10A, PDE3A, SMAD2, FAM13A, ETS1, TNNT1, GGA2, EFNA5, NCF1, CXCL8, PLXDC2, NME7, SCN1A, CD4, IL1RAP, MYOM2, MROH2A, MRTFA, SST, STAT6, BGLAP, TRIM4, TLR2, TNFRSF11B, IKZF1, DPYD, GDNF, GRHL2, ITGA2, SOCS3, SLC15A2, ZBTB38, CYP2C9, TNFSF10, PLG, CD86, PSTPIP2, CCHCR1, NOS1AP, PLA2G12A, CFH, ANO3, KCNJ11, CD33, HYKK, SCN9A, SLC17A3, BRAP, FOS, RBFOX1, CCL11, TBC1D30, RAB3GAP1, PLCB2, IRF1, CHLSN, IRF8, MTCH2, TRAF3IP3, TNFRSF19, IL23R, UGCG, CPOX, UNC13B, PAOX, P3H3, SRY, MAVS, VEGFA, MACIR, TGFB1, CPEB1, SELE, TOPBP1, CALCR, ALOX5, SEZ6L2, ATP1B1, ZNF382, CXCR4, SCN11A, LTF, TTC28, ATRNL1, IL2, CP, GLIS3, HCCS, S100A9, BMP2, HMGA2, CD14, DUT, FLT1, SPG7, MMP7, CYCS, PRKAR2B, TNRC6B, G6PD, SOAT1, SCFD2, MICA, DEFB104B, ARID5B, FOXQ1, EXOC3, MCCC1, CXCL2, HLA-DQA2, CASP8, MACROD2, ELMO1, PTPN11, OSBPL10, PLAT, NMUR2, APOB, NCOR2, SLC25A36, PRDM12, MOBP, SERPINE1, GNA12, PARD3B, SGSM2, MOXD1, IFNG, MBD2, CXCR5, CDKL1, KCNJ2, FOXL1, EXOC2, PSMB8, CDA, ALB, STXBP5, PLA2G6, RPS6KA4, CFI, TMEM79, NR4A1, MMP3, SLC22A12, PARP1, RAG1, GAB1, SRPRB, LPIN2, SCN8A, SLC25A10, SCN4A, ST13, CATSPER4, APOA5, MANBA, CCL3, BCO2, CD6, PAFAH1B2, TAS2R38, DCSTAMP, GPC5, MDM4, TRAF1, ADRB1, IRF4, TMEM18, NFE2L3, MAF, CACNA1E, IL18R1, DOCK7, CD19, ATP2B4, LOXL1, PDE2A, SIL1, CCL2, ELANE, ATXN1, SERPINA1, ZIC1, TCIRG1, PKNOX1, BLTP1, ESR1, SLC9A9, ADA, CFAP251, SLC2A13, HHIP, ERICH5, RRM1, MPP2, SH3BP2, CDKAL1, ACR, RPTOR, ALK, MACROH2A1, DPT, DPEP1, CSF1, MSMB, FAM47E, IPPK, MRC1, CCR5, MPO, ZMIZ1, CRP, DENND2B, ELP1, CPB1, GCOM1, ACADL, SF1, IL2RB, PCSK2, TP53BP2, BTG3, GDAP1, PRL, PTGS2, TAPBP, MBL2, NLRP3, NFATC1, CDK6, ZFAND3, LAG3, LPA, WNT6, IL17D, SLC4A1, LRP1, GPLD1, PHF19, FBLIM1, CFP, RHOF, MVK, ABCD1, CACNA1B, FANCA, GPI, NEIL3, SCN5A, RFX6, FRMD4B, FSCN1, SLC41A1, CAT, LBH, WDR41, IL10, PARD6B, VDR, RAD21L1, IL5, TNIP1, SLCO3A1, DOCK6, IL17A, SIK3, PADI4, CASP1, CTSK, PRUNE2, MTX1, RUNX2, MICAL3, BLOC1S4, ADGRL4, IL1A, SH2D6, PID1, TAB1, FTO, NOD2, RBM45, DEFB1, IFNGR2, PABPC4, RAD50, BCL6, CD38, FN1, LEPR, EMP1, SPRY2, SIAE, CCR4, IL1RN, EMC1, HLA-B, NR5A2, ABO, KIF13A, SCN2A, MYT1L, BRD1, HIF1A, RNF213, SHB, IL6, FBXL20, STT3A, FGF2, GRIK5, SPRY4, TRHDE, SLC22A3, TRIM38, CSF2, MTNR1B, MN1, NRGN, OAF, SLC14A1, QKI, MAPK3, IFNL3, FEV, LMO1, IL33R, DEFB103B, SLC25A3, BAZ1B, GJA1, TNFAIP3, BANK1, ACOXL, CLCN7, ADAP2, HLA-DQB1, DOCK2, IFNGR1, CMAS, MTMR4, CDH6, SCN7A, BCHE, ACP5, MMP8, MTHFR, ADI1, MSRA, B4GALT6, TOX, PPP3CA, CARD9, KIRREL3, EVC, PTH, SLC25A13
Column: medi-99-e22852-s002.xlsx-targets_associated_with_osteomy-target_gene_info_symbol; medi-99-e22852-s002.xlsx-targets_associated_with_osteomy-target_id
Caption: Supplemental Digital Content

Genes (10): KRT8, PCBD1, TACC1, ODC1, ALDOA, ZC4H2, DNAJB1, YWHAG, MOB3A, TK1
Column: medi-99-e22852-s007.docx-0-Protein_Symbol; medi-99-e22852-s006.docx-0-Protein_Symbol
Caption: Supplemental Digital Content

Genes (10): ODC1, PRKAR1A, KRT8, CRYAB, SSNA1, ALDOA, RPA2, KRT19, CRISP2, GGPS1
Column: medi-99-e22852-s005.docx-0-Protein_Symbol; medi-99-e22852-s003.docx-0-Protein_Symbol
Caption: Supplemental Digital Content

Paper: PMC7581026
